Paper: PMC4793623
Gene lists read by software from the paper's tables and supplementary files (Rummagene). Names were converted to human gene symbols, whatever the organism studied; row order is not kept.

Column: 13321_2016_Article_128.nxml--protName
Caption: which are from the viewpoint of our method new predictions, we selected 15 (Table **3**)  Fifteen novel ‘top 1’ predictions over the whole ion channel datasetSCN5ASCN3ACACNA1SCHRNA4SCN3BCACNA1CCACNA1DCACNA1F
Genes (7): CACNA1D, SCN3A, SCN3B, SCN5A, CACNA1S, CACNA1F, CACNA1C
